Source: Rummagene, which extracts columns of genes from supplementary tables. Genes are given as human symbols even where the study used another organism, and not in the table's order.

Genes (14): SIRT6 HDAC8 SIRT1 HDAC11 HDAC3 HDAC1 HDAC6 SIRT2 HDAC5 HDAC7 SIRT3 HDAC2 HDAC4 SIRT4
Column: IRNF_47_2597681.nxml-Table_1-Class

Genes (7): SIRT3 SIRT5 SIRT1 SIRT4 SIRT2 SIRT7 SIRT6
Column: IRNF_47_2597681.nxml-Table_2-Category

Paper: PMC12720667
